Paper: PMC7470446
Source: Rummagene, which extracts columns of genes from supplementary tables. Genes are given as human symbols even where the study used another organism, and not in the table's order.

Column: 13045_2020_Article_956.nxml--Gene
Caption: utilizing cell cycle control [30]. Synthetic lethal interaction has been observed between Rb and E**2**  Identified key genes in synthetic lethality preclinical studiesARID1AATMATRBRCA1BRCA2CDC6CDK1CDK2CDK17CHEK1CHEK2GATA2KRASMRE11MYCNBNPAK3PARP1PLK1RAD50RAD51TP5353BP1WEE1
Genes (23): ARID1A, ATM, ATR, BRCA1, BRCA2, CDC6, CDK1, CDK17, CDK2, CHEK1, CHEK2, GATA2, KRAS, MRE11, MYC, NBN, PAK3, PARP1, PLK1, RAD50, RAD51, TP53, WEE1
